Paper: PMC11873095
Source: Rummagene, which extracts columns of genes from supplementary tables. Genes are given as human symbols even where the study used another organism, and not in the table's order.

Column: fneur-16-1548196.nxml-Table_3-Gene
Genes (6): ELANE CTSG LTF LCN2 CAMP GAPDH

Column: fneur-16-1548196.nxml-Table_4-Gene
Genes (5): CTSG ELANE CAMP LTF LCN2
